Paper: PMC6761727
Gene lists read by software from the paper's tables and supplementary files (Rummagene). Names were converted to human gene symbols, whatever the organism studied; row order is not kept.

Column: 13059_2019_1805_MOESM2_ESM.xlsx-Table_S5-Unnamed_6
Caption: see the “Methods” section on homogenate tissue and on a neuron-enriched population isolated from **2**  Table S1. WGBS Phenotype, Sequencing Data. Table S2. RNA Phenotype, Sequencing Data. Table S3. Number of cytosines measured and distribution of methylation by context. Table S4. Number of Low Methylation Regions (LMRs) and Unmethylated Regions (UMRs) per sample. Table S5. Cell type-specific, developmental differentially methylated regions (cdDMRs). Table S6. mC association with cell type and age in postnatal cell type-specific samples. Table S7. Molecular function gene ontology enrichment for genes including exons whose expression is associated with cytosine methylation levels. Table S8. GWAS traits assessed using LDSC. Table S9. Stratified linkage disequilibrium score regression results. Table S10. Enrichment of DMRs and mCpH for disease-associated gene sets. Table S11. Enrichment for disease gene sets in DNAm-splicing association features. Table S12. Variable dictionary for Table 1. (XLSX 437 kb)
Genes (1377): MBP DNAJC9 RBM6 CACNB1 NPR1 CNP CLCN7 RASAL2 PLPP4 BAMBI PCDH1 OLFML2A KNDC1 SLC27A5 SIK2 EMC10 RALGAPA2 TOLLIP GABRD MRPL23 MTCL2 PIK3R2 SULF1 CLEC18B LHX3 FMO5 MAST4 TMEM235 ATG4C BRF1 SIK3 PCCB HIP1 MYH9 KCNAB3 THY1 RAI1 MAP3K1 CHADL ARFGEF1 SDHAF2 ZNF334 MVP SLN VGLL4 IL7 HTR7 TMC7 PCDHGA7 USP51 SAMD11 CNTN2 RAB31 DLGAP2 RHBDD1 PACS2 TMCC2 IGSF9B HCN2 CUX1 PSMG3 CAST PDHA1 FRMD4A DNAH3 NECAB3 CAP1 TMEM151B RNF130 PCDHGA10 SH3YL1 LINGO1 KCNAB2 KCNC1 KCMF1 FBLIM1 CSMD1 TMA16 FBXO9 DCHS1 CCDC86 SOCS2 ARHGEF6 AGPAT4 BMP1 STRA8 PRKN PLXNB3 ARHGEF10 URB1 PIK3C2B FBXO7 MAX ROGDI PKM PTPRD IFFO1 CEP170 PELI1 SINHCAF APBA2 NDRG4 CBS ZMAT3 EPSTI1 TLN2 NOTCH3 COL4A1 SPON1 TXNL1 TIMM44 CALM3 BSN PLSCR4 SLC39A14 IP6K3 ISLR2 NAV3 GOLGA7 TINAGL1 IP6K2 GPR37 EGFL6 GALNT11 TACC3 IDS HPD EPS8 PGLYRP1 ZNF598 PTPRZ1 CIROZ RRBP1 EFNA2 GHRH PLEKHB1 CCK SHTN1 KCNQ2 PPP1R36 RDX IFFO2 CCDC200 UNC45A PROX1 CYP27A1 CALHM2 GALNT6 RUNX1 ADAMTSL2 MYCBP2 RNF207 FAM220A CIT CLU DLG2 MT3 KCNA2 UBIAD1 TCFL5 RRAS2 TRIM47 LGR5 DLL1 SH3GL3 HEY2 IL17D NUDT14 RNF157 PLEKHN1 SLC34A2 TMEM255A MLLT1 MAD1L1 ZEB1 MCPH1 CBFA2T3 ADGRF5 MED13L IFT43 RNF126 MXD1 CBFB DNM1L EHBP1 BCAP31 DPYSL5 OLFM1 FAM149B1 INCENP FGD3 SLCO5A1 LRRC14B RFLNA LRRC7 ARNT2 ICMT AMOTL2 PWWP2B PTGDR PNPT1 ANKRD53 UGT3A1 CREBZF CEBPG GNB1 CFAP46 PDGFA SS18L1 CTDP1 GPM6A DOHH EHD1 CD59 ADAMTS16 MAP4K5 CGNL1 WASF3 TTC7A NCKAP5 NISCH KLF7 IQCK CADM1 TBCA SYNPO CNTNAP2 BCOR ATP6V0C SH3BP2 TMTC4 MAPKAP1 ERGIC1 UNC5A GRIK3 SMIM19 MAST3 TRIM56 CPLX1 YPEL1 APLP2 RNF212 SLC38A10 TSTD1 MAP7 RAB20 AGO2 SCAMP1 KRTAP16-1 CFL2 ZNF253 AFF3 FAM20B SNX8 MBOAT1 ANLN CACNA2D4 BMI1 GPR35 MFSD12 SYCE2 GPR17 SUN1 ANXA11 PCDHGB3 ETV1 FBXL16 MOB3C TFEB AKT3 KCNJ2 OPALIN LCNL1 MYLIP FANCC DNM1 OAS3 CBX6 CSNK1D FIBCD1 PPP2R1B ZNF507 ADAMTS7 SHISA6 TRMT61A UNC93A AKAP12 MED9 PCBP4 ZDHHC9 PAOX APOBEC1 RAB11FIP5 HMX1 CLPTM1L WWC2 SPINT2 BZW2 FAM90A1 DST ELFN1 FLOT2 DDRGK1 UBE2L6 SLC16A3 CPB2 CTDSP1 COL18A1 CNTNAP1 SLC45A4 ABLIM2 TMEM151A SPHKAP RFFL SFT2D2 SPAG5 RGS19 ARPC1A ZDBF2 TMEM160 WWC3 DNMT3A NCOA1 IGDCC3 RASGRP4 MEX3A IWS1 CXCL14 ADSS1 HDLBP GNAO1 MAP3K2 TSC2 ZSCAN9 RGMA CAMTA1 PLEKHM3 NBL1 SLC31A2 ACTRT2 MTHFSD SLC25A22 CCNY B4GALNT4 VPS35L NCS1 ZNF3 AIF1L FAM78A LACC1 GPSM1 IRS2 SCN1B RBM39 TMEM179 PRR14L RPS6KA1 ADGRA1 COL23A1 EVC PLLP ITGA9 C3orf22 PRNP ADGRB1 ADGRD1 PCDHGA12 TUBB2B PDE6D RALGDS PIP4K2A SPNS2 EDA PTPRK KCNK1 TMEM278 SLC17A7 TNRC6B SMOC2 FBXO4 SSR2 USP49 POTEC ZNF100 PCDHGA2 PLCH2 NR5A1 ARHGAP39 EBF4 BSG PLEC KIF25 CHST13 PDE6B PPP5C GRID1 RPL22 ANKRD11 CDH19 NUBPL PLEKHG3 CPOX OSTF1 PDE1C DUSP8 CHN1 PADI2 ENTREP2 TRAPPC12 TBC1D22A ZC3H7B SKI TATDN2 ASPNAT DNM2 ZNF710 VPS37B ARPC1B SART3 SORCS2 C1orf174 AHNAK PRMT1 SMPDL3A MAP1LC3B CXXC4 HEYL HHEX MAP2K2 DIP2C CREBBP BCAN SLC44A2 ZC3H18 CERCAM BIN1 TMEM64 COPA SLC22A15 SLAIN1 ABR AJAP1 JAKMIP3 ZNF536 SND1 KCNMA1 LRTM2 ITPKB GALNT10 CPLX2 RTKN SPMAP2 AMMECR1L HPN COLGALT2 PRKAG2 KCNF1 STX1B FLII TSPAN18 PLXND1 MYO9B CARD10 ARID3A LSM7 GAB1 KIF1A PCDHGB1 RNASE1 ZNF618 PCDHGA8 ECPAS NEUROG3 LDAF1 PPM1F TMC1 UNC5C GSE1 ZNF608 PDXK KCNQ1 NIPAL2 KCNU1 LHPP NEB ENAH CORO1C SERPINE1 DOCK10 GRB2 SLC8A2 POGZ ALOX5AP SDCCAG8 TRAPPC5 CHD5 FOXN3 CCP110 SOHLH1 ARHGEF2 COA1 ANXA4 NFAT5 KIAA0930 CCDC160 CAPN10 PRKX AP2A2 RGS14 FMN2 MAFK PLP1 ZNF638 DDX54 GLRX5 EXOC3L1 NMRAL1 TWSG1 NINJ2 JCAD MRPS27 RUNDC3A CHIC2 APBB2 NGEF ST3GAL5 MAP1A CACNA1B GCNA SLC24A3 STAG2 MTHFD2 BACH2 CLIC4 CYREN CCDC171 TAF4 FAM120B ENOX1 TTYH3 HSD17B3 SPOCK2 IGFBP4 POLR2F SLC41A2 TSPAN8 ANKRD24 VEZF1 DNAJC6 WNT6 ENG LPAR1 DIPK1C CLSTN1 MAP6D1 ARPP19 MYLK3 TENM1 PAX5 AGO3 SLC22A23 CTIF ATXN10 RICTOR PDZD2 SYT7 FGF3 C10orf90 FARS2 MYT1L DTNB GRIN1 MFGE8 CA11 PRKDC C16orf82 GNAQ KCNH3 ADAM23 LYNX1 HMCES MFRP TMEM123 ATP9B PCDHGA1 ANKRD33B DENND2A PCDHGA9 BCL7C DNAAF5 MEF2D GAS2L1 KIAA1549 SMARCD3 ZNF827 DAGLA GRHPR USP33 RYBP BCL2 HCN1 FANCA MEX3D RAB3A ZNF135 PREPL ADARB2 TBXAS1 ADAMTSL3 MID1IP1 RERE GRAMD1B ARHGEF18 SPTBN4 ZBED3 MAP7D1 PIP5K1C GJB1 LGSN CRMP1 NDUFAF6 ZFYVE28 NDRG1 CCDC61 STMND1 SNTA1 CHN2 SGTA BOK CCNE1 NRXN3 JAG2 DPEP3 PLXNB1 AACS ERCC1 ZBTB7C MROH6 PPP1R13B INPP5A PDE10A PRDM16 RABL6 AOPEP PRKCZ MLLT3 ELMO1 OXR1 ITPKA IDNK PPP1R7 FNTB FAAH2 SH3RF1 PPFIBP1 DUSP29 JUP KANSL1 STMN2 PTX4 UBQLN2 SFSWAP RGS12 PARN FAT1 SHC4 MFAP3 LIMS1 MAPK8IP3 GET4 UBE2Z ITPK1 KCNN4 TBC1D24 FGFR2 FERMT2 UNC13B ATP6V1H NLRC5 POU2F2 RNGTT DLC1 RPTOR RAB37 SEMA6A VPS54 SLF2 COL5A1 GPR162 EFCAB11 ROR2 MVB12A ATP2C2 FBXO31 LRRC49 AK8 ELF2 FUT8 EPS8L2 WDR27 ADAMTS4 USP22 ROMO1 APP FKRP PCDHGB7 TNK2 DCLK1 PCDHGA4 ADPRH NT5DC1 RILPL2 ALLC SMARCB1 CMTM3 HSPA12A TET3 TM2D3 PPP2R5C RALBP1 ROBO1 HDAC1 CDH22 LRRC4 DIRAS1 CNDP1 FARP1 CYTH1 TMEM165 THRA ERBB3 EPHB6 MAD2L2 PCDHGA5 ITGA1 CPEB4 TCF4 GPR149 HIPK2 SRRM1 ACSL1 CTNNA2 SLCO3A1 TTC7B LAMP2 CREB3L2 CACNA1A GAS7 ATP2B2 TEKTIP1 PPP1R16B FGFBP3 GIPC1 TMC6 FAM222A DNAH6 PPARGC1B PLS3 FBXL4 WASF2 SHROOM4 NPY SPIDR KLHDC4 STX8 ARX HTR4 BARX1 ASTN2 CABP1 TAF15 HIC2 DDX24 ST8SIA5 ATXN7L1 LRATD1 WDR37 PHYHIP SH3PXD2B DDR1 CAMKK1 GATAD2A AARS1 GPR161 ADAP1 MINDY1 MYCL GPRC5B SEMA3F PTPRO RHOU ID2 MRGBP ALDOA PFKL KCTD15 SPATA33 ROBO3 ERMN CDKN1C PDZD4 RTTN STK16 MYRF CDC42EP2 RBPJ RESP18 PODXL2 NFATC2 TF ABHD2 B3GLCT SEMA3B SNX29 PANK4 EEF1A2 SRMS YWHAE BRSK2 MYT1 SEPSECS CCM2 TEX29 GSTO1 VWCE VANGL2 GLTP PACRG ACTL10 PREX2 COL6A3 FOXK1 BFAR PHLDA3 PPP1R14A MN1 IL10RB DPYD ATG7 CBARP POPDC3 ZSCAN22 XYLT1 UBE2D2 ABLIM3 FHIT PPOX AFAP1L2 UBE3B TNS3 ZBED4 NRCAM TNIK PARP10 EGR1 PCDHGB6 MICALL1 TMEM209 PLXNA3 MAP2K5 SHROOM2 RNF216 FA2H CLDN11 IQSEC1 SAMM50 RAI14 CDK19 PTGDS SLC43A2 NPHS1 TMEM63A SYNDIG1 ZNF385C GGH DLGAP1 ANP32B LDLRAD4 KCNT1 ZNF273 MTUS1 NF2 KHSRP SLC17A9 CREB5 CLDND1 FAM124A TENM2 ERICH1 ZBTB24 FRMD4B CAMK2A SPSB1 MEIS2 PLD5 DYSF LAPTM5 KDM2B CAMK1D SDK1 TCP11L2 LATS1 SLC29A1 FKBP7 TACC1 CALN1 ETFB SSMEM1 MYOD1 SMNDC1 WNT10A TMCC1 MARCKSL1 PKP3 RUNX2 SPTBN2 CD55 VIT PLXNA2 KLHL25 UNC80 RAB11B ABHD17A SCLY SNAP47 KLF3 KLF2 WEE1 JADE2 TLE1 TGFB3 URM1 STK24 TRIM2 MICOS10-NBL1 ZDHHC2 CACNA2D2 UBC RASD1 ZMAT4 WSCD1 ASTL DAPK1 GRIK4 INS-IGF2 SLC7A5 GPR107 MADCAM1 EPS15L1 PHF21B TJP3 MYBBP1A SIRPA MTA1 BCAS1 GALNT9 N4BP3 TUBA1C TMEM161B EPS8L1 ZBTB42 MAML3 EVI5L CHURC1-FNTB NSUN3 SMAD9 ARHGAP6 ARID5A FUNDC2 EIPR1 CDKAL1 NAV1 SFXN5 PABPC1L2B FOSL2 PI4K2A MGAT3 COMMD3-BMI1 SNRNP27 FER TOMM34 PFKFB3 RORA OSBPL7 MED13 MOBP MVK MCF2L PUF60 RNF220 ADGRL1 MTOR CKAP4 TMEM132D DAGLB TDRD7 KDM4B KCND3 UPF1 FYTTD1 CYRIB CPA2 FNBP1 GPRIN3 QTGAL IVNS1ABP SBK1 RPRD1A YIPF5 RBFOX3 NACC1 BCO1 CNN1 RGS3 ZFYVE19 GAK CAPN3 SLC45A3 GPR75 FBXO21 GALNT17 RFTN2 CCND2 C1QB TPH1 MSANTD3-TMEFF1 COX19 ANKRD30A PCDHGA11 NLGN1 PSME3IP1 NCOR2 KLF13 RAB40C CDKN2C RASGEF1C PFKP NID1 WWP2 HLCS TRIM62 TRAF6 TMBIM4 PLAGL1 CACNA1C CARD14 CMTM5 ADGRB2 UBASH3A IQCH PSG8 DNAJC22 KCNH8 STK11 PKNOX1 C21orf58 PTPN11 PAX6 KLHL26 MELTF HVCN1 ADRB1 LMX1B CHD7 NAGLU SSH1 MOG MGRN1 SORBS2 TEX44 SPATA31F1 RHBDL2 ADAMTS10 LPIN1 SLC6A7 NACAD SPATS2L GOLM1 BRD3 NOL4L FAF1 DUSP7 TAS1R2 SPRED2 FAM107B PRPF19 TFCP2 NDUFS2 RCAN1 WIF1 SLC39A11 GRAMD4 RAC1 ARRB2 CENPF CHST3 TSC22D3 ABTB2 FRYL RTN4RL2 SH3D19 HIPK3 ATL1 CMIP RHOBTB2 CCND3 KCTD7 BEX2 SIPA1L3 RNF39 HIP1R SNCB MINK1 FBXO41 WWC1 WNT3A EFS RIGI PATZ1 LPGAT1 NFASC KIF26B RFTN1 RNF112 PPM1N ABCC12 PPP1R21 CLSTN3 PLAAT3 PIM3 SH2D2A ZNF527 WDR64 SCD RPS6KA2 TXNRD2 HDAC4 PACC1 TJP2 ETV5 SLC39A3 NPRL3 SEMA4D COL9A3 ANKRD50 SC5D MAP1S PRKAR1B PCDHGA3 SOX10 BICRA TMEFF1 COL16A1 PRR11 SKIDA1 TMX3 MACF1 SLC35G2 RAPGEF2 BHLHE40 CHRM1 STARD13 ZEB2 ZFP41 ROM1 DCUN1D2 PCDHGB4 DPP6 NECAB1 LDB3 PCDHGA6 POLRMT LHX2 EFHD2 TBKBP1 BRI3BP EFCAB6 ARID4B MGAT5 NUDT4 CRADD PHLDB1 CPEB1 DIP2B DSCAML1 SIM2 CCDC102A PCDHGC5 PKD1 SPATA19 CCND1 LIG1 AGAP3 COL25A1 MAL PCDHGC4 OTULINL PAK2 TSNARE1 KCNJ4 FOSB C2orf81 TRAPPC9 PAIP2B TULP4 ZNF775 IFNL4 TPPP PCDHGC3 ENO2 MAST1 DOCK5 RASSF2 PHLPP1 DGKZ FOXP1 PALM2AKAP2 C1QTNF5 TUBA4A MEGF6 TLE6 AP3D1 ST8SIA1 PLD3 SUDS3 LDLRAP1 THG1L AP5Z1 SLC44A1 RFC3 MGA UMODL1 ARFRP1 FOXJ3 TRIP12 PHACTR3 AP3B1 ARHGEF10L AP4E1 MMEL1 SLITRK2 MORN3 CILK1 CSMD2 SLC2A6 TPRN HBM RAB3IP NAGPA TMEM239 EHMT1 TOM1L2 ABAT ENPP2 PLCL1 AKAP8L PCNT ROBO2 KIF26A NAA38 CPNE2 KMT5A RTN4R ADCY9 RIMKLB XKR6 PRR18 SBNO1 TWF2 LSM14B KLHL29 PLEKHO2 EEF2 SNAP25 GLIPR2 MTX3 ZNF777 SYNJ2 TEDC1 WNT10B EN2 GPAM MAG MAT2B TNRC18 ANKH ETV6 MAP4K4 PLXNB2 B3GAT1 ZNF467 NR2C2AP PCDHGB2 HRH2 OPN4 DUSP22 LMO1 WDR62 MYMK MLYCD FAM178B PREX1 WDR20 DPYSL3 SYN1 DDHD2 KLHL6 TIMP2 BICDL1 CAMK2G BAIAP2 TRIB1 ELN EPHB1 SGK1 RXRA NPDC1 GCDH ASAP1 LRATD2 LIPE RTN4 NES VAC14 RRM2 LIPA KIF13B GDI1 CCDC88A CHTF18 TSPYL2 SLC25A25 ITPR2 TMOD1 PRMT2 PIK3CD NBEA TBX22 MNT ACSS1 AGAP1 PDE8A RAP1GAP2 EML1 FICD DOCK1 SMTN ITPRIP RALYL C2CD2L PPFIBP2 ATOH8 TFAP2E CASKIN2 KLK6 RPH3A SH3PXD2A SGMS1 CHLSN HMGB1 LIMS2 DELE1 SPEG MAP2K4 PRKD2 PBX3 ARMH3 CFAP61 EGLN3 DGKG TNFRSF6B NME4 RFX1 SPARCL1 LMTK1 NXNL2 SH2D3C
